Gene lists read by software from the paper's tables and supplementary files (Rummagene). Names were converted to human gene symbols, whatever the organism studied; row order is not kept.

Genes (272): RAC2, HCK, HTR3A, TREM2, LYZ, MS4A7, THBS2, CDKN2A, GPNMB, HLA-DRB5, IL2RB, VTCN1, HLA-E, PCP4, ALOX5, SOD2, CD37, JCHAIN, PTPRC, SLC34A2, TNFSF10, MX1, CCL8, FCGR2A, LCP2, AIF1, LRG1, CD2, CSF1R, HLA-DPB1, LCP1, ICAM1, CCL5, OAS2, CORO1A, GBP5, CYBB, CTSK, ITGB2, GPR34, KLK7, CLDN6, TYROBP, HLA-DQA1, C1S, IL2RG, SERPINA1, GNLY, FCER1G, LSP1, APOL3, FPR1, HP, TYMP, COL10A1, UBD, C2, NKG7, CXCL9, SPP1, UBE2L6, SAMSN1, HLA-DPA1, IFITM1, RTP4, GBP2, APOL1, PLAAT4, GBP1, TIPE2, CD74, MNDA, SECTM1, MT2A, CST7, CXCL17, EPSTI1, GPX3, SERPINF1, CXCL13, RNASE6, C5AR1, CD3E, IL4I1, PLSCR1, MS4A4A, CP, HLA-DMB, GJB2, SULF1, CD53, SFRP4, SLCO2B1, OSMR, CD86, LRRC25, LAIR1, MPEG1, IGLL5, TNFAIP3, CIITA, SASH3, ABI3, MZB1, KRT23, IFI44, CD3D, CCR1, ISG15, SELL, COL3A1, FAM20A, PIGR, IFIT2, RGS1, VSIG4, PSMB9, IFIH1, SLAMF8, PTAFR, RCOR2, HLA-DRB1, ALOX5AP, C1QB, CLDN10, CASP1, HLA-DQB2, TNFRSF1B, DLK1, SFRP2, SAMD9L, IDO1, RARRES1, SERPINE1, GZMA, HLA-DQB1, LTB, NNMT, S100A9, TNFAIP2, CD4, CTSW, SAT1, SPI1, CCL11, SELPLG, CXCL11, CD14, SLC15A3, GIMAP4, FN1, HMOX1, OAS3, HLA-DMA, GBP3, OLR1, TNFSF13B, C1QA, CCL4L2, TMEM176B, FBXO32, IL15RA, SIGLEC1, BEX1, LHX1, COXFA4L3, FYB1, IL10RA, CLEC7A, OAS1, CALHM6, NCF4, IFI44L, MT1E, MMP9, GBP4, EPYC, PI3, TLR2, FGF17, IFI6, ARHGDIB, LGR5, APOE, TGFBI, LCN2, LAMP3, MT1G, CXCL1, CFB, LY86, PLAU, CCL4, TMEM176A, C3, HCST, LST1, BCL2A1, CMPK2, HLA-A, HLA-F, LUM, CCL20, IFI27, PLAUR, ETV7, WAS, CCL2, STAB1, CSF1, IFI16, MSR1, PDZK1IP1, GPR183, LGALS9, EVI2A, IRF1, TRIM22, IFI35, C1QC, FGL2, SAA1, TAP1, IFIT1, GPSM3, CTSS, KLK10, HLA-DRA, APOC1, CXCR3, GZMB, C3AR1, CXCL10, CHI3L1, ADAMDEC1, MS4A6A, CD48, POSTN, EVI2B, CD7, FERMT3, RSAD2, B2M, CD52, MAN1A1, LAPTM5, ANPEP, CD163, APBB1IP, CXCL8, APOL6, OASL, C1orf162, HLA-DQA2, IGF2, HLA-DOA, FCGR3A, HLA-B, C1R, LILRB4, HLA-C, PLEK, S100A8, LY96, IFIT3, HAVCR2, PSMB8, MMP7, MMP11, FPR3, SRGN, TUBB2B
Column: 12672_2025_1788_MOESM7_ESM.xlsx-de_res-gene

Genes (19): CD2, C5AR1, TAP1, JCHAIN, TGFBI, VSIG4, RARRES1, CXCL10, CXCL11, UBD, PI3, GZMB, LAMP3, CXCL13, HLA-F, GBP5, MZB1, CXCL9, STAB1
Column: 12672_2025_1788_MOESM8_ESM.xlsx-cox_res-gene

Genes (9): LAMP3, VSIG4, PI3, JCHAIN, CXCL13, TGFBI, UBD, CXCL11, RARRES1
Column: 12672_2025_1788_MOESM8_ESM.xlsx-lasso_res-symbol

Paper: PMC11904056
